Paper: PMC4658017
Source: Rummagene, which extracts columns of genes from supplementary tables. Genes are given as human symbols even where the study used another organism, and not in the table's order.

Column: pcbi.1004575.s024.xlsx-CellType_Enrichment-Unnamed_3; pcbi.1004575.s022.xlsx-Diff_Expr_Gene_List-Unnamed_4; pcbi.1004575.s022.xlsx-Diff_Expr_Gene_List-Unnamed_6
Caption: **S3 Table**  Enriched Cell Types for Each Cluster Using Cluster Specific Differentially Expressed Genes.The enriched cell types for each cluster were ranked in the increasing order of p-value of one-tailed Fisher’s exact test.(XLSX)  Click here for additional data file
Genes (7): C2 C3 C4A C5 C6 C7 C9
